Paper: PMC4149353 (part 5 of 7)
Gene lists read by software from the paper's tables and supplementary files (Rummagene). Names were converted to human gene symbols, whatever the organism studied; row order is not kept.

Column: pone.0102909.s002.xlsx-Striatum_NonPD_DOWN-Symbol
Caption: **Table S2**  DEG lists for microarray. (XLSX)  Click here for additional data file
Genes (1556): A2M AATF ABCA1 ABCA5 ABCA8 ABCB1 ABCB4 ABCC2 ABCD3 ABCE1 ABCG2 ABCG5 ABI3 ABTB3 ACHE ACIN1 ACKR1 ACLY ACOT11 ACP4 ACTR3 ACVR1C ACVRL1 ACY3 ADA2 ADAM10 ADAMTS5 ADCY5 ADCYAP1R1 ADGRF5 ADGRL4 ADH1B ADH1C ADI1 ADM ADORA2A ADPGK AEN AFAP1L2 AGR2 AGTR1 AGXT2 AHSA1 AKAP3 AKAP7 AKR1C1 AKR1C2 AKR1C3 AKTIP ALAS2 ALCAM ALDH1A3 ALPG AMHR2 AMIGO2 AMOT AMOTL1 ANGPT2 ANGPTL8 ANKEF1 ANKRD26 ANKRD29 ANKRD34C ANKRD37 ANKRD40 ANKRD50 ANKRD53 ANKRD55 ANLN ANO10 ANO2 ANO3 ANO4 ANP32B ANTXR1 ANXA13 ANXA2 AOC3 AP3B1 AP3M1 APBB2 APOC1 APOC3 APOE ARG1 ARHGAP19 ARHGAP28 ARHGAP31 ARHGAP36 ARHGEF6 ARPP19 ART4 ARTN ARX ASF1A ASIC1 ASIC4 ASPG ASRGL1 ASXL2 ATE1 ATF2 ATG4A ATG4C ATG9B ATOH8 ATOSA ATP10B ATP13A5 ATP2A1 ATP6V0E1 ATP8A1 ATP8B4 ATPSCKMT AURKB AUTS2 AVEN B4GALNT2 B9D2 BAG2 BARX2 BATF BAZ1B BAZ2B BBOF1 BCAS1 BCAT1 BCHE BCL2 BCO2 BCR BDH2 BEND4 BEND7 BFAR BHMT BIN2 BIRC7 BLM BLMH BMPR1B BPIFA2 BPIFA3 BROX BST1 BTN2A1 BTN3A2 BTNL3 C10orf53 C10orf67 C10orf88 C11orf21 C11orf42 C11orf71 C11orf96 C12orf75 C18orf54 C22orf31 C22orf39 C2CD4B C2orf42 C3orf38 C4orf17 C4orf33 C5orf46 C6orf118 C8B CA1 CA12 CA14 CA2 CA6 CA8 CAB39 CABLES1 CABYR CACNA2D2 CADPS CALB1 CALB2 CALCRL CALD1 CALHM4 CALHM5 CAMKMT CAND1 CAPRIN2 CARMIL3 CASC3 CASP7 CATSPERZ CBLB CBLN1 CCDC148 CCDC171 CCDC25 CCDC27 CCDC33 CCDC39 CCDC42 CCDC78 CCDC87 CCDC88B CCDC88C CCDC90B CCL24 CCL27 CCNE2 CCP110 CCSER1 CCT3 CCT5 CD164 CD177 CD1A CD1B CD22 CD274 CD36 CD3G CD93 CD99 CDC25A CDC42EP3 CDC73 CDH18 CDH7 CDK6 CDK8 CDKN2AIP CDO1 CDR2L CDV3 CECR2 CELF6 CEMP1 CERK CERS6 CETP CFAP276 CFAP74 CFL2 CGAS CHD7 CHMP4A CHODL CHORDC1 CHRM2 CHRNA5 CHST15 CIMIP6 CKS2 CLCA4 CLCN1 CLCN3 CLCN6 CLDN20 CLDN8 CLDND2 CLEC2B CLEC4G CLGN CLK1 CLMB CLNK CLOCK CLTCL1 CLVS1 CMTM6 CNDP1 CNFN CNKSR3 CNOT6 CNOT8 CNTN1 CNTNAP4 COCH COL11A2 COL1A1 COL6A6 COL7A1 COL9A2 COQ10A CPB1 CPEB2 CPLANE2 CPM CPQ CPS1 CPSF6 CRABP1 CRABP2 CRACD CREB3L2 CRNKL1 CRYBB2 CRYBG3 CRYGN CRYZ CSHL1 CSN2 CSRNP2 CST11 CTNNA3 CTNNBL1 CTPS1 CTRC CTSZ CTTNBP2 CTXN3 CXCL1 CXCL11 CXCR2 CXCR4 CYB5R1 CYBRD1 CYP2A7 CYP2C19 CYP2J2 CYP2W1 CYP39A1 CYP4A11 CYP4V2 CYP7B1 CYYR1 DAAM2 DAB2 DAPL1 DAXX DCAF12L2 DCAF17 DCBLD2 DCHS1 DDR2 DDX3Y DDX43 DDX50 DDX52 DEFA5 DENND2A DEPTOR DES DFFB DGKD DHRS1 DHX38 DHX40 DIP2B DIRAS3 DIS3L DISP1 DKK1 DLAT DLC1 DLX2 DLX5 DLX6 DMBT1 DMRTA1 DMRTA2 DNAAF11 DNAH11 DNAH17 DNAH2 DNAH7 DNAI1 DNAJA1 DNAJA4 DNAJB1 DNAJB11 DNAJB4 DNAJB6 DNAJC15 DNAJC21 DNER DNM3 DNTTIP2 DOCK1 DOCK9 DPEP3 DPH3 DPY19L2 DPY19L3 DPYSL5 DQX1 DRC10 DST DYNC1LI1 DYNC1LI2 DYNLL2 EAF2 EBF1 EBF4 ECD ECE2 ECEL1 ECM1 ECM2 EDN1 EDNRB EEF1E1 EFCAB12 EFCAB14 EFNA4 EGFL6 EIF1AY EIF2AK1 EIF3A ELMO3 ELOVL2 ELOVL7 EMCN ENAM ENOX2 ENPP2 ENPP5 ENPP6 ENPP7 ENTPD3 ENTPD5 EPB41L2 EPB41L3 EPC1 EPCAM EPHA2 EPHA5 EPM2A EPN2 EPS8 ERAP2 ERMAP ERMN ERP44 ETNPPL ETV1 EVI2A EXOC5 EXTL2 EYA1 F10 F11 F5 F7 FABP6 FAM110B FAM114A2 FAM117A FAM170B FAM185A FAM24B FAM91A1 FAP FBH1 FBLN1 FBXL7 FBXO30 FBXW4 FCGR2B FEM1C FERMT1 FGF1 FGF13 FGF8 FHOD1 FICD FIGN FLT4 FMO2 FNBP1L FNDC3A FOLR3 FOXD1 FOXF1 FOXQ1 FRMD4B FRMPD1 FRZB FSIP1 FTCD FXN FZD4 GAB1 GAB2 GAB3 GABRE GABRG3 GALNT13 GALNT7 GAREM2 GARIN1A GARIN4 GARIN6 GATA6 GBX2 GCGR GCH1 GCNT4 GDF10 GDF11 GDF2 GDF5 GDPD2 GFPT1 GFRA3 GGH GGT6 GGTA1 GIMAP4 GIMAP6 GIMAP7 GIN1 GJA1 GJA4 GJB4 GJB6 GJD2 GJD4 GLI3 GLRA1 GMFB GMFG GMNN GNA13 GNPAT GOLGA4 GOLGB1 GOLPH3L GPBP1L1 GPC5 GPD1 GPR143 GPR17 GPR35 GPR83 GPR88 GPRC5A GPX3 GRAMD2A GRAP2 GRB14 GRID2 GRK5 GRPR GSPT2 GUCY1A2 GULP1 H1-8 HACD3 HAND2 HAO2 HAPSTR1 HAUS6 HBB HBD HDDC2 HEATR6 HECTD3 HEG1 HENMT1 HERC3 HEXIM1 HEXIM2 HEY1 HEY2 HEYL HIBCH HIGD1B HIP1 HIPK2 HIPK3 HLA-DQA1 HMCN2 HMGB4 HNF1A HNRNPH3 HOMER2 HOOK2 HP HPSE2 HSD11B2 HSP90B1 HSPA1A HSPA1L HSPA4L HSPA5 HSPA8 HSPB6 HSPB9 HTR1E HTR2C HTR3B HTRA1 HYCC1 IAPP ICAM3 ICMT IDH3A IER3 IFI27L1 IFNB1 IGF1 IGF2BP2 IGIP IGSF1 IGSF10 IGSF5 IK IKZF5 IL12A IL13 IL15 IL17F IL2RG IL32 IL36A IL4R INA INHBB INPP4B INS INSYN2A INTS13 INVS IQCC IQCF2 IQSEC3 IRAG1 IRX2 IRX3 ISL1 ISM1 ISOC1 ITGAM ITGB3BP ITM2A ITPKB ITPKC ITSN2 IVNS1ABP IWS1 IZUMO2 JADE3 JAK1 JAKMIP2 JAM2 JKAMP JMJD6 JSRP1 KANK2 KANK4 KANSL1L KAZN KBTBD2 KCNA6 KCND1 KCND2 KCNE5 KCNG1 KCNH2 KCNH4 KCNJ10 KCNJ16 KCNJ2 KCTD21 KCTD6 KDM5D KDM7A KDR KIAA1328 KIF13A KIF13B KIF1C KIF21B KIF25 KIF2A KIF5B KL KLF3 KLHDC8A KLHL13 KLHL3 KLHL4 KLHL5 KLHL9 KLK11 KLK14 KLK6 KLKB1 KLRC3 KNSTRN KPNA5 KRT23 KRT25 KRT81 KRTAP13-1 KRTAP9-4 LAMA2 LAMP2 LATS2 LAYN LCN1 LCN2 LCN8 LCP1 LDAH LDHB LDHC LEF1 LELP1 LENG1 LEO1 LGI1 LGI2 LGR5 LGR6 LHCGR LHX5 LHX6 LHX8 LILRB4 LIM2 LIMCH1 LIPG LMAN1 LMAN2L LOXHD1 LOXL1 LPAR1 LPL LPXN LRCH2 LRP2 LRRC32 LRRC36 LRRC49 LRRC8D LRRN1 LRTM2 LUZP2 LYPD1 LYPD6 LYPD6B LYSMD1 LYVE1 MAGEL2 MAJIN MAK16 MALT1 MAML2 MAMSTR MANF MAOA MAP4 MAP4K1 MAP4K4 MAP9 MAPDA MARVELD1 MARVELD3 MBP MC4R MCM7 ME2 MED23 MEDAG MEGF10 MEGF11 MEGF6 MEIS1 MEPE MESP2 METAP1 METTL1 MEX3C MFN1 MGME1 MIB1 MICB MID1 MID1IP1 MID2 MIEF1 MINDY3 MIS12 MLKL MLYCD MMD2 MMGT1 MMP27 MMP8 MN1 MOB3C MOBP MOCS2 MORC4 MORN1 MPDZ MPHOSPH6 MPPED2 MRPL19 MRPL35 MRPL42 MRPS22 MRPS6 MS4A14 MSANTD2 MSANTD4 MSH6 MTFP1 MTHFD2L MTMR10 MTMR2 MTRR MTSS2 MTUS1 MUC12 MUC17 MUTYH MYADML2 MYBL1 MYBPC1 MYF6 MYH11 MYH13 MYL2 MYL5 MYLK MYO1B MYO1D MYO5B MYOF MYOM1 MYOT MYOZ3 MYRFL MYT1 NACA NACA2 NAGS NANOS1 NCAM2 NCAPG NCK1 NCOA2 NCOA4 NCOA5 NCR1 NDN NDRG1 NDST4 NEB NEBL NEDD4 NEFH NEK7 NEK9 NETO2 NFYA NGFR NHLH1 NID1 NINL NIPA1 NIPAL3 NKAIN4 NKX2-1 NLGN1 NLGN4Y NLRC4 NMD3 NME8 NMUR2 NOC3L NOL11 NOL8 NOTCH4 NPY NPY5R NR0B2 NR2F2 NRG1 NRIP2 NSRP1 NSUN3 NTN5 NTRK1 NTS NTSR1 NTSR2 NUCLEOLIN NUDT16 NUDT17 NUP210L NXF1 NXF3 NXN NYAP1 OCRL OGDHL OGFRL1 OLFM4 OLFML3 OLIG1 OMD ONECUT2 OPRPN OR10A5 OR1C1 OR2K2 OR2L13 OR2W1 OR51B4 OR51B6 OR51E1 OR5I1 OR7A5 ORMDL1 OSBP OSBPL8 OSBPL9 OSGIN1 OTULIN OXSM OXTR P2RY14 P3H3 PABPC1L PAGE4 PAGE5 PALS1 PANK1 PANX1 PAPOLA PAPPA PAPSS2 PAQR6 PAQR8 PAQR9 PARD3 PARD3B PASK PAX9 PBX3 PCBD1 PCBD2 PCDH18 PCDHGA10 PCOLCE PCP4 PCTP PDE1C PDE4B PDE6A PDE6G PDE9A PDGFRA PDGFRL PDIA3 PDIA4 PDLIM1 PDYN PEBP4 PELI2 PENK PERP PEX12 PEX6 PGAP1 PGLYRP4 PGR PHF7 PHKA1 PHYHIPL PIEZO2 PIK3C2A PIK3CA PIPOX PIRT PIWIL2 PKIB PKLR PKP4 PLA2G2E PLA2G3 PLA2G4A PLA2G5 PLAC8L1 PLAT PLCB4 PLCZ1 PLD1 PLD5 PLD6 PLEKHB1 PLEKHG6 PLEKHN1 PLIN1 PLIN4 PLOD1 PLP1 PNLDC1 PNMT PNN PNP PNPT1 POC5 PODN POGK POLA1 POMC POMK PON1 PON3 POPDC1 PPARA PPIC PPM1E PPP1R1A PPP1R26 PPP1R2C PPP1R3C PPP2R5A PPRC1 PPTC7 PRAP1 PRB1 PRELID3B PRELP PREX2 PRICKLE3 PRIMA1 PRKAR2B PRKCH PRKD2 PRKG2 PRKX PRLHR PRM3 PROCA1 PRP4K PRPF38A PRPH2 PRRG1 PRSS50 PRUNE2 PSAPL1 PSCA PSD2 PSMC3IP PSMD6 PTBP2 PTCH1 PTCHD1 PTDSS1 PTGER2 PTGES3 PTH1R PTPN11 PTPN7 PTPRD PTPRG PUS7L PVRIG PYROXD1 PYY PZP QPCT QSER1 RAB10 RAB18 RAB2B RAB31 RAB3B RAB3C RAB3IL1 RAB3IP RABEP1 RADX RAI14 RALB RALGAPA2 RALYL RANBP17 RANBP3L RAP1GDS1 RASD2 RASGRP3 RASSF2 RASSF7 RAVER2 RAX2 RBM19 RBMS1 RBMS3 RBMX RBMXL1 RBP2 RBP5 RBPMS2 RCC2 RCHY1 RCN2 RCSD1 RDH12 RDX REEP1 RELCH RELN RERGL RFK RFTN2 RGS17 RGS2 RGS5 RGS9 RHO RIC8B RIGI RIMKLB RIPOR3 RND2 RNF128 RNF144B RNF20 RNF217 RNF39 RNF43 ROBO4 ROPN1L RPGR RPL37A RPS20 RPS27A RPS4Y1 RRAGC RRAS2 RSPH6A RSPO4 RSPRY1 RTL9 RTN4RL2 RUNDC3B RUVBL1 RXRG RYR3 S100A12 S1PR1 S1PR3 SALL2 SAMD11 SAMD4A SAP18 SASH1 SAV1 SAXO1 SC5D SCAPER SCFD2 SCGB2A1 SCN3A SCN5A SCN7A SCN8A SCT SDC4 SDF2L1 SDSL SEC11A SELE SELENOP SEMA3C SEMA3E SEMA4D SERBP1 SERINC2 SERPINH1 SESN3 SETD7 SEZ6L SGCA SH3BGR SH3BGRL2 SH3BGRL3 SH3D19 SH3PXD2A SH3RF2 SHE SHISA3 SHISA6 SHISAL2A SHTN1 SIL1 SIRAL1 SIRPG SIRT1 SIRT5 SIX3 SKA2 SLA2 SLC10A4 SLC12A1 SLC12A2 SLC14A1 SLC15A2 SLC16A11 SLC16A14 SLC17A8 SLC18A2 SLC18A3 SLC1A1 SLC1A4 SLC1A7 SLC22A15 SLC22A2 SLC22A8 SLC22A9 SLC24A3 SLC25A1 SLC26A8 SLC2A13 SLC2A3 SLC32A1 SLC33A2 SLC35D3 SLC35G2 SLC37A1 SLC38A2 SLC39A11 SLC39A6 SLC40A1 SLC41A1 SLC41A2 SLC46A3 SLC4A11 SLC4A4 SLC52A1 SLC5A11 SLC5A3 SLC5A6 SLC5A7 SLC67A1 SLC6A1 SLC6A15 SLC8A3 SLCO1A2 SLITRK6 SLX9 SMAD7 SMARCAD1 SMARCC1 SMC2 SMCO4 SMCP SMIM10 SMIM15 SMOC1 SMOC2 SNTB1 SNTG1 SNX14 SNX16 SNX19 SNX25 SNX27 SNX31 SNX33 SNX6 SNX7 SOAT2 SOWAHC SOX11 SOX13 SOX14 SOX6 SOX7 SP1 SPACDR SPAG8 SPARC SPATA16 SPATA25 SPDL1 SPEF2 SPESP1 SPHKAP SPMAP2 SPMIP3 SPMIP5 SPNS3 SPOPL SPP2 SPPL2C SPR SPRED1 SPRR3 SPRY4 SRBD1 SRPK1 SRPX SRPX2 SRRM1 SRRT SSBP2 SSC5D SST SSX3 ST13 ST18 ST6GALNAC3 ST8SIA2 STAC STAP2 STAR STARD10 STARD8 STEAP1B STING1 STMN2 STRAP SUCLG2 SUGCT SULT1B1 SUPT3H SUSD2 SYF2 SYNDIG1L SYNE4 SYNGR4 SYNM SYPL1 SYPL2 SYT14 SYT2 SYT8 SYT9 SYTL4 TAC1 TAC4 TACR1 TAF12 TAGLN TAL2 TANC1 TAS2R8 TBC1D19 TBC1D26 TBC1D31 TBC1D4 TBCEL TBCK TBX15 TBXT TCAP TCF7L1 TCN1 TCP11L1 TEK TEKT3 TEKT5 TERT TET1 TEX35 TEX44 TEX47 TGFB3 TGFBR2 TGM5 TH THAP2 THAP9 THBS4 TICRR TIGD7 TIGIT TIMCC TIMM8A TINCR TKTL2 TM4SF1 TM4SF18 TM7SF3 TMCC3 TMED6 TMEM100 TMEM158 TMEM200A TMEM212 TMEM239 TMEM255A TMEM255B TMEM260 TMEM272 TMEM31 TMEM39A TMEM40 TMEM45A TMEM47 TMEM50B TMEM64 TMEM79 TMEM97 TMOD4 TMPRSS4 TMTC1 TNFAIP6 TNFRSF10D TNFRSF21 TNKS TNNC1 TNNI2 TNP1 TNS1 TNS3 TOM1L1 TOR1B TP53BP2 TP53INP2 TP53TG5 TP73 TPBG TPPP2 TPRKB TRAK2 TRANK1 TREML2 TRIL TRIM40 TRIM41 TRIM58 TRIM62 TRIP10 TRPC3 TRPM3 TRPV6 TSLIG3A TSPAN10 TSPAN12 TSPAN8 TSPYL5 TSSK2 TTC39A TTN TUBB6 TUG1 TWSG1 TYW2 TYW3 UBE2F UBL3 UBXN4 UCN3 UGT8 UPK3B UPRT URI1 USH1C USP12 USP9Y UST UTRN UTY VAMP3 VASH1 VAT1 VAT1L VCAM1 VCAN VGLL3 VIL1 VMA21 VNN2 VPS26A VRK2 VRTN VTI1B WBP1L WDFY3 WDR26 WDR38 WHRN WIPF1 WIPF2 WNK3 WNT10B WSCD1 WWC3 WWP1 XCL1 XPC XPO1 XPR1 XRCC4 XTBD1 XYLT1 YES1 YIPF1 YTHDF3 ZBED11 ZBED2 ZBED8 ZBTB20 ZBTB33 ZBTB8A ZC3H13 ZC3H8 ZCCHC12 ZCCHC24 ZCCHC3 ZEB1 ZFHX3 ZFHX4 ZFP28 ZFP3 ZFP57 ZFP91 ZFY ZIC1 ZIC3 ZMAT4 ZMYND12 ZNF175 ZNF185 ZNF239 ZNF24 ZNF253 ZNF285 ZNF302 ZNF326 ZNF33A ZNF33B ZNF35 ZNF350 ZNF366 ZNF385D ZNF438 ZNF473 ZNF488 ZNF496 ZNF521 ZNF547 ZNF583 ZNF605 ZNF615 ZNF618 ZNF622 ZNF664 ZNF718 ZNF749 ZNF778 ZNF816 ZNF84 ZNF880 ZRANB3 ZSCAN16 ZSWIM6 ZWINT

Column: pone.0102909.s008.xlsx-Cortex_PD_UP_sig-Name
Caption: **Table S8**  DEG lists for RNAseq. (XLSX)  Click here for additional data file
Genes (487): ABCA2 ACP3 ACY3 ADA ADAMTS9 ADCY8 ADCYAP1 ADGRE2 ADGRG5 ADORA3 ADTRP AGAP4 AIF1L AKAP19 ALOX5 ALOX5AP ANGPTL4 ANGPTL8 ANKRD18A ANLN AOAH APLN APLNR AQP1 AQP12A AQP4 ARHGAP40 ARL17B ARSI ASB5 ASCL2 ASPM AZGP1 B3GALT2 B3GAT2 BARX2 BCAS1 BCL2A1 BCO1 BDNF C10orf105 C10orf90 C1QL4 C1QTNF9 C1orf87 C3 CACNG1 CACNG5 CAPN3 CAPS CAPSL CARNS1 CCDC17 CCL3L1 CCNI2 CD22 CD44 CD5L CD8B CDH19 CDH26 CDK18 CEACAM21 CENPF CERCAM CFC1 CHI3L1 CHN2 CHRM5 CHRNA7 CHST6 CHST9 CIITA CLCA4 CLDN22 CLDN23 CLEC18C CLEC4F CLEC9A CLMN CLPSL1 CLVS2 CNDP1 CNTF COL25A1 COL4A3 COL9A2 CORT CP CPA2 CPLX3 CR1 CRB2 CRH CRHBP CRYAA CSF2RB CSN1S1 CT45A1 CT55 CX3CR1 CYB5R2 CYP1A1 CYP24A1 CYP26A1 CYP4F12 CYTL1 DACH1 DAO DBI DEPDC1B DHRS9 DLX4 DMBT1 DMRTA2 DNAJB13 DPYSL3 DTHD1 DUSP9 DYSF EFHD1 EGF EIF3CL EME1 EN2 ENO4 ENTPD2 ENTREP1 EPHA5 ERBB3 ERBIN ERC2 ETV1 EVI2A FA2H FABP1 FAM107B FAM181A FAM181B FAP FAR2 FCGR3A FCGR3B FCHO1 FCN3 FCRLA FEZF2 FGF1 FIBCD1 FLT3 FNTB FOXO4 FPR1 FRMPD2 FRRS1L FUT3 FXYD3 FXYD4 GAB2 GABRA5 GABRE GADD45A GALNT15 GALNT6 GALNT8 GALNTL5 GAS2L3 GCNT4 GFAP GIPR GJC3 GLDN GNG8 GNMT GP9 GPIHBP1 GPR150 GPR160 GPR62 GSTA1 GSTM1 GSTT1 GUCA1A GUCA1C GYG2 GYPA HAMP HAPLN2 HBE1 HCRTR1 HHATL HJV HLA-DMB HOMER3 HOXD1 HOXD3 HS3ST2 HS3ST4 HSD17B3 HSPA2 HSPB3 HSPE1-MOB4 HTR7 IGDCC4 IL12RB2 IL1B IL33R IP6K3 IQCF1 IRF8 ITGAM ITGB2 ITGB3 JAKMIP3 KCNE5 KCNG4 KCNH8 KCNMB4 KCNN3 KCTD4 KEL KHDC3L KIF19 KIF1C KIF25 KIF4A KIF5A KIF5C KLHL1 KLRC1 KLRC2 KLRC3 KLRC4 KNOP1 KRT17 LAIR2 LAT2 LCP1 LCTL LGR5 LHX6 LILRA1 LILRA4 LIPE LIX1 LPAR4 LPL LRP2 LRRC1 LRRC55 LSM11 LSMEM2 LTF MAP4K4 MASP1 MATN2 MBP MC4R MCHR2 MCM7 MCM8 MEF2B MID1IP1 MMEL1 MT1F MT1G MTTP MYBPH MYH1 MYH13 MYH4 MYO1G MYO7B MYOT MYRIP MZB1 NCF1 NEUROD6 NEUROG2 NINJ2 NKX2-1 NKX6-2 NME8 NMU NPTX2 NPY NPY2R NRAP NT5C1A NUP210L NUSAP1 OR7A5 OTOGL OTOS P2RX2 P2RX7 P2RY12 P2RY13 P2RY6 PALM2AKAP2 PCDH11Y PCDHA2 PCDHA4 PCDHGB4 PCSK1 PCSK6 PDE6B PDGFRA PEBP4 PEX5L PFKFB3 PGAM2 PHACTR3 PHGDH PI15 PIDD1 PIEZO2 PIP4K2A PIRT PKD1L2 PKD2L1 PKP4 PLEKHB1 PLIN1 PLP1 PLPP4 PLPPR3 PLXNB3 POLR2J3 PPEF1 PPP1R1A PPP2R3B PRAM1 PRIMA1 PRLHR PRLR PROC PRPH PRPH2 PRSS55 PTGER3 PTTG1 QDPR RAB3B RAPGEF4 RASAL3 RASL11B RASL12 RBAK-RBAKDN RBBP8NL RBM14-RBM4 RDH16 RFX4 RGS9BP RIMS2 RLN2 RNASE2 ROM1 RPE65 RTKN RXFP1 RXFP2 S100A3 S1PR5 SAP25 SCG2 SCN4A SELL SEMA3A SEMA3E SERHL2 SERPINA1 SERPINA5 SERPINI2 SERTM1 SFN SFTPA2 SH2D1B SH2D6 SH3GL3 SHB SHC4 SHKBP1 SIGLEC9 SLC15A5 SLC25A48 SLC26A9 SLC39A2 SLC45A3 SLC4A9 SLC51B SLC5A11 SLC6A9 SLCO1A2 SMIM5 SMYD1 SNX31 SOSTDC1 SOX10 SOX3 SPATA3 SPATA31A5 SPATA31A6 SPATA31H1 SPINK9 SPMAP2 SPNS3 SPP1 SPRED3 SRPK3 SRPX SST SSUH2 ST18 STUM SVOP SYCE1L SYNPR TAC1 TBC1D2 TBX6 TBXAS1 TC2N TEKT2 TEKT5 TEX29 TF TGFB3 THEM5 THEMIS TIMD4 TINAG TLX2 TMC6 TMC8 TMEM139 TMEM176A TMEM176B TMEM233 TMEM235 TMEM278 TMEM63A TMIGD2 TMPRSS5 TMTC4 TNC TNFRSF13B TNFSF12-TNFSF13 TNR TOGARAM2 TP53TG3 TP53TG5 TRAF3IP3 TREM2 TREX2 TRIM39-RPP21 TRIM47 TRIM49D2 TRPM6 TSPAN19 TSPAN8 TSPY2 TSPY4 TTC32 TUBA1B TUBA3E UNC5CL UQCRHL VAV1 VCAN VCX3B VSIG4 VSTM1 VSX2 WDFY4 WDR49 WFDC8 WHRN WNT2B XKR4 ZAP70 ZBTB12 ZDHHC11 ZGRF1 ZNF366 ZNF385D ZNF695

Column: pone.0102909.s008.xlsx-Cortex_PD_DOWN_sig-Name
Caption: **Table S8**  DEG lists for RNAseq. (XLSX)  Click here for additional data file
Genes (781): A4GALT ABI3BP ABRA ACADL ACKR3 ACOT6 ACSM3 ACTA2 ACTG2 ACTRT3 ADAM12 ADAM33 ADAMTS12 ADAMTS15 ADAMTSL1 ADAMTSL3 ADAMTSL4 ADGRA2 ADGRG2 ADORA2B AFAP1L1 AGAP4 AGBL1 AGMO AGTR1 AHCYL2 AHSP AJUBA AKAP13 AKR1B10 ALLC ALX1 ALX3 ALX4 AMIGO2 AMY2A ANGPTL5 ANGPTL7 ANO6 ANO9 ANPEP ANXA1 ANXA2 AOX1 APCDD1 APOB APOBEC3C AQP12B AQP3 AREG ARHGAP10 ARHGAP28 ARHGEF35 ARHGEF5 ARL4D ASIP ASPG ASPN ASS1 ASTL ATF3 B3GNT8 B4GALT1 B4GALT4 BAG3 BCL10 BCL3 BDKRB2 BHLHE40 BHMT2 BICC1 BMP1 BMP4 BMP5 BMP6 BNC2 BPI BTG2 C12orf71 C14orf39 C16orf89 C19orf33 C1QTNF12 C1QTNF7 C1S C1orf167 C2 C2CD4A C2CD4B C2orf66 C3orf52 C5AR1 C5AR2 C7 C8orf34 CA1 CA12 CA9 CAPN12 CAPN6 CAPN9 CASQ2 CAV1 CAVIN1 CAVIN3 CCDC68 CCDC71L CCDC80 CCL14 CCL19 CCL20 CCL26 CCL3 CCL3L3 CCN1 CCN2 CCND1 CCR9 CCRL2 CD300E CD55 CD7 CDC20B CDC42BPG CDC42EP5 CDC50B CDH1 CDH11 CDON CEBPD CEMIP CES1 CFB CFH CHMP1B CHMP4C CHODL CHRNB3 CHST4 CLCF1 CLCNKA CLCNKB CLDN19 CLEC1A CLEC2B CLEC3B CLIC1 CLIC3 CLIC6 CLMP CNGA3 CNGB1 CNN1 CNN2 COL14A1 COL15A1 COL1A1 COL1A2 COL2A1 COL3A1 COL6A3 COL8A1 COL8A2 COLEC11 COPZ2 COXFA4L2 CPA1 CPAMD8 CPED1 CPVL CPXM1 CPXM2 CPZ CRABP1 CRABP2 CREB3L2 CREM CRIP1 CRYBB2 CRYBG2 CRYGN CSRNP1 CTAGE15 CTAGE4 CTSK CXCL1 CXCL10 CXCL11 CXCL2 CXCL3 CXCL6 CXCL8 CYBRD1 CYP1B1 CYP2C8 CYP3A5 CYP4B1 CYTIP DAB2 DACT1 DCLK3 DCN DDX43 DEFB1 DES DISP1 DKK1 DLX3 DNAJB1 DNASE1L3 DSC1 DSC3 DSG2 DSP DUOXA1 DUSP1 DUSP2 DUSP5 ECEL1 ECM2 ECRG4 ECSCR EDN2 EFHB EGFL6 EGFLAM EGFR EGR1 EGR2 EGR4 ELF3 ELF4 ELOVL3 EMP1 ENPEP ENPP1 ENPP6 EPHA2 EPPK1 EPS8L1 ERAP2 ERCC6L ERN1 ESM1 ESPNL EVA1C EVC EVC2 EYA1 EYA2 EYS F10 F11 F13A1 FAM124B FAM180A FAM20A FAM91A1 FAT4 FBN2 FBXO32 FCGR2B FER1L6 FGD5 FGF18 FGF7 FGL2 FGR FHIP1A FHL5 FKBP5 FLVCR2 FMO1 FMO2 FMO4 FMOD FN1 FNDC1 FOLR1 FOS FOSB FOSL1 FOSL2 FOXC1 FOXC2 FOXD1 FOXD2 FOXI2 FOXL1 FOXO1 FREM2 FRK FRMD1 FRZB FXYD5 FZD1 FZD7 G0S2 GADD45B GADL1 GAL GAL3ST2 GALNT4 GALR1 GAS1 GATA5 GATA6 GBP2 GCGR GDF15 GJA3 GJB2 GJB3 GJB6 GLT8D2 GNAL GPBAR1 GPC3 GPC6 GPHA2 GPR183 GPR4 GPR87 GPRC5A GPRC5C GPRC5D GPX8 GYPC H1-3 H2AC18 H2AC20 H4C11 HAAO HAPLN3 HAS1 HBD HBG1 HBM HCAR2 HELZ2 HES4 HFE HLA-DOB HLA-DQA2 HMCN1 HMOX1 HP HPD HPSE2 HSD3B2 HSPA6 HSPB7 HTRA3 ID1 IER5 IFI6 IFIT3 IGF2BP2 IGFBP2 IGFBP4 IGFBP5 IGFBP6 IGSF10 IL12A IL18 IL1RN IL6 ILDR2 INS-IGF2 INSIG1 INSRR IRF6 ISG15 ISG20 ISLR ISYNA1 ITGA10 ITGA5 ITGBL1 ITIH2 ITIH3 ITK ITPR3 ITPRIP IZUMO1R JAG1 JAM2 JAML JUNB KCNE4 KCNJ13 KCNJ16 KCNK15 KCNK17 KCNK5 KCNMB1 KCTD14 KCTD19 KDELR3 KDR KIAA1210 KIF23 KLF2 KLF4 KLF5 KLHDC7A KLK1 KLK10 KLK8 KLRK1 KRT13 KRT14 KRT16 KRT18 KRT19 KRT6A LAMC2 LARGE2 LATS2 LCN2 LDLR LEFTY2 LEPR LGR6 LIF LILRA5 LIMS3 LMNTD2 LONRF3 LOX LPAR3 LRIG3 LRRC36 LRRC71 LRRC8E LRRN4CL LTBP2 LUM LY6G6C LY6K LYPD3 MAFF MARCO MBOAT1 MCL1 MCOLN3 MDK MEDAG MEOX2 MET METRNL MFAP2 MFAP4 MFAP5 MGP MISP MKNK2 MLPH MMP14 MMP2 MOCOS MPZL2 MRAP MRC2 MRGPRF MS4A8 MT1A MUC1 MUC4 MUC5B MUSTN1 MXRA5 MXRA8 MYBPC2 MYC MYH11 MYH6 MYL9 MYO3A NAGS NAMPT NBPF11 NCCRP1 NDNF NET1 NEUROD1 NFE2 NFIL3 NFKBIZ NGF NIBAN1 NIBAN2 NID2 NIPAL1 NNMT NOD2 NPAS4 NPNT NPW NR4A1 NR4A3 NSUN7 NT5E NTS NXF2 OAS1 OASL OGN OLFML1 OLFML2A OLFML2B OLFML3 OMD ONECUT2 OR2T33 OSR1 OTOG P2RX6 PABPC4L PADI4 PALMD PAPPA PAQR5 PCOLCE PCOLCE2 PCSK9 PDCD1 PDE5A PDGFD PDGFRL PDLIM1 PDLIM7 PEAR1 PERP PGAM4 PGF PGM5 PGR PHACTR2 PHETA2 PHLDB2 PKP1 PKP2 PLA2G2A PLA2G3 PLA2R1 PLBD1 PLCD4 PLEKHA4 PLEKHG4B PLN PLP2 PMEL PODN POF1B POTEM PPDPFL PPIAL4A PPIC PPP1R15A PPP1R3C PRAP1 PRDM6 PRELP PRG4 PRH1 PRKAG2 PROSER2 PRRX2 PRSS21 PRSS35 PTGDR PTGDS PTGER2 PTGER4 PTGFR PTGS2 PTN PTPN13 PTPN20 RAB11FIP1 RAB38 RAB3IL1 RARRES1 RASSF9 RBM47 RBPMS2 RDH10 RFLNA RGS2 RHOD RIPK4 RNF133 RNF152 RRAD RREB1 RSAD2 S100A10 S100A11 S100A4 S100P SALL4 SAMD11 SAMD9L SBNO2 SCARA5 SCNN1A SCNN1B SCTR SCUBE1 SCUBE3 SDC2 SDR42E1 SELE SELP SEMA3C SEMA3D SERPINB1 SERPINB8 SERPIND1 SERPINE1 SERPING1 SERPINH1 SFRP2 SFRP4 SGCA SIGLEC1 SIK1 SIX1 SIX2 SIX3 SLC10A6 SLC13A4 SLC13A5 SLC16A12 SLC16A5 SLC19A2 SLC22A2 SLC22A3 SLC22A6 SLC22A8 SLC26A2 SLC26A7 SLC2A10 SLC2A3 SLC35G1 SLC38A4 SLC46A2 SLC47A1 SLC4A4 SLC5A5 SLC6A13 SLC6A20 SLC6A3 SLC6A4 SLC7A2 SLC9A2 SLC9B2 SLFN11 SLPI SMAGP SMCO3 SMOC2 SMTNL2 SNED1 SOAT2 SOCS1 SOCS3 SOD3 SPAG4 SPATA31A3 SPINT1 SPTA1 SPTLC3 SSC4D SSTR2 ST6GALNAC2 STEAP4 STIMATE-MUSTN1 STING1 STK26 STRA6 STX11 SULF1 SULT1B1 SULT1C2 SULT1C4 SULT1E1 SUSD2 SVIL SYT2 TACC1 TAGLN TAGLN2 TAS2R14 TBC1D3C TBC1D8 TBX1 TBX15 TBX18 TCN2 TDRD10 TEC TENT5A TENT5C TES TFAP2B TFCP2L1 TFF3 TFPI TFPI2 TGFB1I1 TGFBI TGIF1 THBS1 THSD4 TIMP1 TJP3 TM6SF2 TMEM100 TMEM200B TMEM37 TMEM92 TMOD1 TNFAIP3 TNFAIP8 TNFRSF11B TNFRSF18 TNFRSF1B TNNC1 TP63 TPM2 TRAM2 TRH TRIM29 TRIM38 TSC22D3 TSKU TSPAN18 TSPAN4 TUBA1C TUBB6 TWIST1 TWIST2 TXNIP UACA UAP1 UBE2C UBL4B UGT3A2 UPK1B USH1C USP53 VAMP8 VCAM1 VEGFA VGLL3 VIM WDR86 WEE1 WFDC10B WFIKKN2 WIF1 WNT16 WNT6 WNT7B WWTR1 XPNPEP2 YBX3 ZC3H12A ZFP36 ZIC1 ZIC2 ZIC4 ZNF10 ZNF284 ZNF442 ZNF460 ZNF469 ZNF676 ZNF878

Column: pone.0102909.s008.xlsx-Striatum_PD_DOWN_sig-Name
Caption: **Table S8**  DEG lists for RNAseq. (XLSX)  Click here for additional data file
Genes (129): ACCSL ACTA1 ACTRT1 ACTRT3 ADGRD2 ADRA2B AHSP ALOXE3 ANGPT4 ANXA13 ARC ASTL AVP C1QTNF9B C2CD4B CA1 CA5A CCL14 CCL26 CCN6 CEACAM6 CENPA CHRNA1 CHRNA3 CLEC18C CNGB1 COL6A5 COL6A6 CRYBA4 CRYBB2 CSF3 CT45A2 CT45A6 CTRB2 CXCL11 CXCR3 DMRT3 DNAJA4 DNAJB1 DTL DUSP2 DUSP5 EGR1 EGR2 EGR4 EPB42 ESPNL FAM187B FAM9A FCN1 FFAR3 FLT4 FOSB GDPD4 GNG8 GPX2 GTSF1 HBD HBM HSPA1B HSPA6 IER5 IFI6 IFNA13 INHBA INSRR IRX2 ITK JSRP1 KCNK15 KIFC1 KISS1 KPRP KRT6A LGR6 LHX3 LRTM1 MISP MOBP MYBL2 MYL7 MYMK NPAS4 NPPC NR4A1 NR4A3 OASL OR2L2 OTP PLA1A PNOC PPP1R15A PRAP1 PRH1 PRSS21 PRSS48 PTGS2 RCVRN RDH12 RGS2 S100P SBSN SELE SERPINE1 SERPINH1 SFRP5 SFTPA1 SLC17A6 SLC27A2 SLC46A2 SLC4A1 SOCS1 SPTA1 STMN4 STRA8 TBC1D3C TMEM125 TMEM171 TMEM190 TMPRSS9 TNFSF9 TNNI3 TP53INP2 TREH TRIM43B TRPM1 VCX ZFAND2A ZFP57

Column: pone.0102909.s008.xlsx-S_nigra_PD_UP_sig-Name
Caption: **Table S8**  DEG lists for RNAseq. (XLSX)  Click here for additional data file
Genes (473): ABCA4 ABTB3 ACTL6B ADAD2 AKR1C1 AKR1C2 AKR1C3 AMER3 ANKRD18B ANKRD34C ANKRD37 ANO3 ANPEP ANXA13 ANXA2R APOA1 ARC ARMS2 ASB9 ATP5F1D AVPR2 B3GNT8 BARHL1 BCL11A BICDL2 BIRC7 BPI BST2 BTN3A2 BTNL3 BTNL8 C10orf62 C17orf67 C19orf81 C1orf35 C1orf53 C2CD4B C5orf63 C6orf141 CA1 CA11 CA5A CABP1 CACNA1I CALB2 CALML6 CAPN12 CARTPT CASP12 CATSPERZ CBY3 CCDC102A CCDC34 CCDC74A CCL26 CCL27 CCR10 CD244 CD3E CD8A CD8B CDA CDC42EP5 CELSR1 CENPP CENPS-CORT CFAP92 CFC1B CFD CGB7 CHAC1 CHST4 CHST8 CIDEA CIMAP1D CKS2 CLDN22 CLDN5 CLEC2B CLEC2L CLEC3B CNFN CNGA1 CNGB3 COMTD1 COX7A1 CPLX1 CPNE9 CRACR2B CREB3L3 CRH CRIPTO CRNN CRP CRTAM CRYBA2 CRYBB3 CSAG1 CT45A2 CTXN3 CYP3A5 CYSRT1 DDX3Y DEFA1 DEFA5 DEFB1 DMKN DNAJB1 DNASE1L2 DOC2A DOK2 DOK7 DPEP1 DPEP2 DQX1 EBP EFCC1 EFHD2 EFNA3 EGFL7 EGR4 EIF1AY EIF4E1B EIF4EBP1 ELAVL4 ELMO3 EPN3 ESPN EVA1B F10 F12 FAAP20 FABP3 FABP6 FAM110A FAM163A FAM167B FAM186A FAM3D FBLN7 FBXL15 FBXW4 FGF17 FGFR4 FHAD1 FIMP1 FNDC11 FOLR1 FOXD4 FOXD4L3 FOXD4L5 FOXL2 FOXQ1 FTCD FXYD2 GABBR2 GABRD GABRE GALNT9 GCHFR GIPC3 GLIS1 GLYATL1 GNB3 GNG11 GNGT2 GOLGA6L1 GP6 GPR26 GPR4 GRAP GRIK1 GRM4 GUCY2D GZMH GZMK GZMM H1-2 H4C11 HAPLN4 HBD HBQ1 HCFC1R1 HES4 HGFAC HIGD1B HLA-DQA2 HMX1 HOXA2 HOXA3 HOXA4 HOXA5 HOXA7 HOXB4 HOXB5 HOXC4 HOXC5 HOXC6 HSD11B2 HSPA1B HSPA6 HSPB1 HSPB3 HSPB9 HYAL3 ID1 IER5L IFI27 IFI44L IFI6 IGLON5 IL27RA IL33R IL34 IL3RA IMPDH1 INSM2 INSRR ISG15 ISYNA1 KCNA1 KCNC1 KCNC2 KCNK15 KCNK3 KCNQ5 KCNT1 KDM5D KIF1C KISS1R KLF2 KLF4 KLK10 KLK4 KLRC1 KLRK1 KRT18 KRT6A KRTAP5-11 KRTDAP LAMP5 LDHC LEMD1 LIME1 LKAAEAR1 LMNTD2 LPCAT4 LRIT2 LRRC38 LRRC71 LTA LY6E LY6G6D LY6K MAB21L2 MAP7D2 MAST1 MC1R MCEMP1 MCRIP2 MDGA2 MEIG1 MESP2 MIA MICB MISP MLPH MME MMP8 MROH6 MRPS6 MS4A15 MSX1 MT1A MT1F MT1G MT1H MT1M MT1X MT2A MVD MX1 MYL4 MYO15A MYRFL NAALADL1 NANOS2 NBPF4 NEUROD2 NGEF NHERF2 NICOL1 NKAPL NLGN4Y NLRP4 NOS3 NOXO1 NPC1L1 NTRK1 NUPR1 NXF2 NXPH2 NXPH4 OC90 ODAD3 OSGIN1 OVCA2 P2RY11 P2RY8 PALM3 PAQR9 PAX2 PBX4 PCDH11Y PCP2 PCSK1N PCSK9 PDLIM1 PDZK1IP1 PERM1 PHYHIP PIP5KL1 PKLR PKN3 PLA2G10 PLA2G3 PMF1-BGLAP PNLDC1 POLR2J2 POMC POU4F2 PPIAL4G PRB1 PRPH PRR35 PRSS3 PSCA PSORS1C1 PTH1R PTMS PVALB RAB26 RASGRP1 RASIP1 RASSF7 RBFOX3 RBM14-RBM4 RCVRN REP15 RFLNA RHOV RHOXF1 RIPOR3 RNF17 RNF208 ROPN1L RPS26 RPS4Y1 RRAD RTBDN S100A10 S100A4 S100A6 S100P S1PR4 SAC3D1 SBSN SCN1B SCT SCX SDR16C5 SELE SEMA3A SERPINE1 SERPINH1 SERTAD1 SFTPD SHH SIGIRR SIGLEC1 SIRAL2 SKAP1 SLC13A1 SLC17A6 SLC1A7 SLC22A14 SLC25A41 SLC29A2 SLC4A11 SLC6A12 SLC7A9 SMAGP SMCO2 SMPDL3B SMTNL2 SNCB SNCG SNX31 SOHLH1 SOX18 SPINK2 SPINK8 SPMIP10 SPR SPRR2A SPTSSB SRRM3 ST6GALNAC5 ST8SIA2 STAC2 STARD10 STBD1 STON1-GTF2A1L STYK1 SULT2B1 SV2B SYN1 SYNE4 SYT13 SYT2 SYT7 TAFA1 TAMALIN TARP TBC1D3B TBC1D3C TBX5 TEAD4 TEKT5 TEX29 TLCD3B TMC4 TMEM160 TMEM74B TMEM92 TMEM97 TMPRSS5 TMSB4Y TNFRSF18 TNFRSF25 TNFRSF4 TNIP3 TNNC1 TNNI3 TPSB2 TPST2 TRARG1 TRIB3 TRIM29 TSPY2 TTR TUBAL3 TULP2 TWIST1 ULBP1 UPP1 USP9Y UTY VEGFD VEPH1 VMO1 VNN1 VSIG2 VSIG8 WFIKKN1 WNT6 ZFY ZGLP1 ZMAT4 ZNF385B ZNF683 ZP1 ZPLD1
